Paper: PMC6678944
Gene lists read by software from the paper's tables and supplementary files (Rummagene). Names were converted to human gene symbols, whatever the organism studied; row order is not kept.

Column: cancers-11-00894.nxml--Marker
Caption: in ovarian cancer. These subsets are identified by distinct molecular markers, as listed in **Table 1**  List of B cell markers used to characterize B cell subtypes in ovarian cancerCD20CD19CD138CD38CD95CD27IGKCIgGIgDIgMCXCR5CXCR3
Genes (7): CXCR3 SDC1 CD27 FAS CXCR5 CD19 CD38
